Paper: PMC8224227
Source: Rummagene, which extracts columns of genes from supplementary tables. Genes are given as human symbols even where the study used another organism, and not in the table's order.

Column: fphar-12-685011.nxml--DUB_family
Caption: this process is associated with many diseases, including cancer, DDR, inflammatory, and neurodegenerative diseases (**Table 3**)  PTMs of DUBs induced cellular effects and disordersCancerUSP10OTULINUSP13CYLDUSP28USP39USP14UCHL5USP11USP8UCH37USP15DNA damage responseUSP4USP1UCHL3USP9XInflammatoryOTUD4USP18USP25USP7USP21CezanneTRABIDUSP17Neurodegenerative diseasesAtaxin3UCHL1USP30
Genes (37): BAP1 BRCC3 CYLD EIF3H MPND OTUD1 OTUD3 OTUD4 OTUD5 OTULIN PRPF8 PSMD14 STAMBP STAMBPL1 TNFAIP3 UCHL3 USP10 USP11 USP13 USP14 USP15 USP19 USP25 USP28 USP30 USP36 USP37 USP39 USP4 USP44 USP47 USP49 USP6 USP7 USP8 USP9X USPL1

Column: fphar-12-685011.nxml--DUBs
Genes (18): ATM CLK3 CYLD OTUD4 OTUD5 OTULIN TNFAIP3 UCHL3 USP10 USP13 USP14 USP15 USP25 USP28 USP37 USP4 USP7 USP8

Column: fphar-12-685011.nxml--Disorders
Genes (24): CYLD OTUD4 OTULIN UCHL1 UCHL3 UCHL5 USP1 USP10 USP11 USP13 USP14 USP15 USP17L2 USP18 USP21 USP25 USP28 USP30 USP39 USP4 USP7 USP8 USP9X ZRANB1
